Source: Rummagene, which extracts columns of genes from supplementary tables. Genes are given as human symbols even where the study used another organism, and not in the table's order.

Genes (6): AKT1, CD274, CDH11, GAPDH, HSPA1A, MMP2
Column: ijo-65-06-05704.nxml-Table_I-Antibody

Paper: PMC11575926
